Source: Rummagene, which extracts columns of genes from supplementary tables. Genes are given as human symbols even where the study used another organism, and not in the table's order.

Genes (18): AURKA BIRC5 BTK CHDH ERBIN ILK IRAK1 IRAK4 MAP3K14 MYD88 NLK PIK3C2A PTEN PTP4A3 RAF1 SRC SRF STAT3
Column: ol-20-06-12218.nxml--Target
Caption: In total, 18 target shRNAs (**Table I**)  Target and lentiviral shRNA and fold-changes of cell proliferation after 72-h treatment with shRNA and erlotinibNCILKPTENMAP3K14MYD88SRFIRAK1BIRC5PIK3C2APTP4A3BTKNLKRAF1STAT3SRCAURKAIRAK4ERBB2IPCDH

Paper: PMC7590427
